Paper: PMC9284426 (part 2 of 2)
Source: Rummagene, which extracts columns of genes from supplementary tables. Genes are given as human symbols even where the study used another organism, and not in the table's order.

Column: JCB_202110081_TableS3.xlsx-Filtered-Ensembl_ID
Caption: significant changes in gene expression for all the knockdowns tested (Fig. S2 A and **Table S3**)  contains differential expression analysis  Click here for additional data file
Genes (2110): SPTSSA, KLF5, C10orf90, ZNF429, ADAMTS6, ST3GAL5, SLC6A6, CHPF2, FOXA1, IL18BP, CDK20, VTN, BTN3A3, SPACA6, CITED2, PIERCE2, TMEM268, ABCD1, CD109, PTEN, FANCE, CORO2A, TOR3A, CYSTM1, ABHD15, ITPR1, MCU, TRANK1, MUC1, COL9A2, KDM7A, ATP1B1, KCNT2, RYR2, PIP5KL1, RORC, PALM, DPY19L1, PRKAA1, OLFM1, TMX3, FZD2, KIF3C, CENPQ, LONRF3, RAB8A, SNED1, MICA, GRHL1, OSR2, GLDC, SNX22, PAIP2B, POU5F1B, HAX1, CASP4, SLC35F2, DNAJB4, PROSER1, GLCCI1, PLCD4, HERC5, CLMN, CACNB2, GABPB1, RYK, FAM111A, HSPB1, SLC18B1, SH2D5, CLN3, NCAM2, MAN1A1, TMEM158, MB, CES1, DNAJC22, CA11, RASL11A, CDHR4, RAPGEFL1, CYP3A5, RACGAP1, TP73, FTCDNL1, LRRC37A3, EPM2A, TAF1, ACVR2B, PPDPFL, ARL4D, ADAMTS5, BTAF1, INHA, LYST, SMG8, DROSHA, TEAD1, BRPF3, SLC22A3, SLCO1C1, PPP1R3F, PLIN1, PRELID3B, GPR137C, SH3RF2, CDC23, CDS2, GPT2, TSEN15, PDE4D, ULK4, IRS1, GRIK2, FAM217B, KRT15, RNF38, ENTPD2, NEURL1B, ZNF852, CAPN5, DNMBP, CLCA2, SORBS2, LYPLA2, RIMS3, CDKN2C, SCRN1, HSD17B13, ATF4, TMEM217, EIF5, ERFE, PANX2, CPT2, TIMM9, ZBED3, ANKRD1, AFAP1, F3, SLC1A5, BIRC3, TAPBP, AREG, OLFM2, COL5A2, C1S, RPS28, TNFRSF9, OPN3, CARNMT1, H2BC12, SERPINB7, TRIP4, CLDN7, MED8, RDH14, BCL6B, GPC1, ADISSP, ANXA3, DBF4B, DDX47, CLIP1, VSIG10L, RCN2, ADM2, POLD4, ATG2A, ZNF485, KIF18B, CSDC2, TARS1, STAT4, DHX58, ASB9, AHNAK2, ACTR1B, THAP6, INMT, NPTXR, SH2D2A, SYNE1, TIMP4, CLCN5, PTP4A1, CHAC1, CD82, RFX5, PLEKHA2, SCGB3A2, TES, ESCO1, USP38, ATF5, NEDD9, BLTP3A, MIB2, ZXDB, SERPINE2, CPT1C, ZBTB17, POM121, GPR3, TRAM2, CXCL8, PRRG4, BET1, OSBPL7, LMLN, MEGF6, SPARCL1, NFKBIZ, KIF21B, GPR39, MAP3K3, ARNT2, SHMT2, ARK2C, PDE4B, TTLL3, LRRC8B, OASL, CSF2RA, MUC16, ZNF219, HOXB6, APOOL, TMEM59L, CBX7, TRIM22, GRB7, TUBA4A, SLC28A3, CMYA5, DGLUCY, HDC, PSG4, ZBTB46, UAP1L1, NACC2, IL20RB, CDH5, C1QTNF1, TRIM2, SEC31B, PRAME, TNK2, OGT, TGFB3, KMT5B, MAFB, ARG2, PSCA, ZNF674, SULF1, LCLAT1, GSTA4, MDM4, NR4A3, TIPIN, TWF1, DEPDC1, APOBR, PTGER3, AMH, PIGBOS1, MBNL2, MCTP1, KIF16B, ACADS, KLHL15, GTPBP2, MLKL, AKR1C2, GLUL, SESN2, DTNA, UGP2, TSC22D4, CD274, HRCT1, GRAMD1B, GCC2, GBP2, RBM44, DKK1, ATP8B3, MZT1, POLR1B, SYTL4, PLIN3, TXNRD1, HSF2BP, MGP, SINHCAF, NPY4R, OSBPL6, MAPK6, ITM2C, ZNF165, IQGAP3, PAX8, WNT7B, ULBP1, SELENOO, GABPB2, GCGR, CRYZL1, CHMP2B, HERPUD1, NEK7, KIF13B, ZDHHC12, RCAN3, SEMA7A, ADAMTS1, LRP3, AMMECR1, QSER1, ANKRD52, EFHD1, ERMARD, EPRS1, GSDME, CDCA3, PROCA1, EI24, HRH1, HSPH1, ZNF569, PKIG, ZNF25, SET, SESN1, KLF17, POU6F1, MYLK, GPD1, ARHGEF40, QNG1, SH3TC1, H2AJ, MMD, PDE4C, THBS3, FGL1, TATDN3, H2BC9, SDC3, CHKA, DXO, GLI2, RPL7L1, CAVIN2, NOXA1, BASP1, NCEH1, PCID2, RNF185, STAT2, PLPP1, PNPLA4, CRYAB, ANKRD33B, S1PR3, ZBTB47, SLC10A3, GIT1, NGEF, FAXDC2, SIAH1, HSPG2, ADGRD1, BMP2K, USP18, ATF1, CABLES2, UBA7, FPGT, OLR1, HSPA13, TBCD, POP1, FAM167A, BRI3, HIC1, COL17A1, RHBDD1, SNN, MSX1, PSAT1, PDK1, CSGALNACT2, CYB5D2, GPX8, TPM4, MTHFD2, MAGEB6, TPPP, TP53INP2, TOR2A, GRPEL2, VPS37B, TPRG1, APOBEC3H, IDI1, ARL13B, DIPK1A, SELPLG, ZC3H8, DGKA, RAB8B, RTCA, CEP72, ZFAND1, CCL26, PLA2G15, LRRC1, EXOC6B, MOCOS, RBPJ, TAS2R5, ETV4, TNFSF9, LTBP2, USP46, SLC16A6, OSBP2, PPME1, CPEB4, ST6GALNAC6, MYLIP, CTSS, BCL6, GTF2A1, IL2RG, BACH1, SATB2, SH2B3, H6PD, KLF7, FMNL2, EYS, GGT1, SMAGP, NSL1, SELENOT, ARSJ, NDRG1, DDR2, RPL36A, PIK3C2B, FAM111B, NCBP2, CEP162, ATF3, ARVCF, KIF27, PON1, ATP7B, ZCCHC7, ANXA2R, SPINT2, ARF6, LUC7L, FZD4, CDC7, INHBE, SPTBN5, LAMB1, DYNLL1, FSCN1, AP3B2, BICC1, LIPH, NOTCH1, GAS1, PNPLA7, PLEKHG1, MAPK13, DPYSL2, MAPK11, UBTD1, ATP8B2, ATP2A1, SLC12A3, CYP4F12, TCF7L1, NYAP2, ANKRD10, TSNAX, HYKK, EPAS1, STC2, CTSC, USP12, WFS1, CSAD, STARD7, TPRG1L, GPLD1, CMPK1, AHDC1, BRME1, TTLL1, SCAMP1, TMED7, C2CD3, REEP3, PTGS2, DIRAS1, KIAA0513, IRF2BP2, FAM91A1, ARIH2, IL32, CEP83, JAKMIP3, ALKBH2, OSBPL8, EPS8L2, C1D, U2AF1L4, ISYNA1, SWI5, IFIT2, SLC25A14, LONRF1, ADRB2, OGFOD1, EOGT, MAST1, RSRP1, DDX39B, EDN1, PLXNA3, ATP6V0E1, STARD4, TJP2, SMYD2, FZD1, TRIM25, RGS16, COX11, RNF144B, KLHL25, IGSF9, EXPH5, PLIN2, CLCF1, DCPH1, PHLDA1, MMP24, SEMA6D, SLC16A9, YIPF6, ZSCAN29, CCN2, FAM199X, SOS2, PIK3CD, MFSD11, NAT1, MICALL2, TRIM62, SSR3, RRAS, H3C6, MAB21L3, EEF1AKMT1, CDK18, EML4, OGFRL1, CNTF, CDC14B, KREMEN1, CDC27, DIXDC1, LAMA1, ABITRAM, EPB41L4B, MTURN, PTPRK, FBXO11, USP36, DERA, SAMD9L, NSF, MAP3K7, EMP1, APOBEC3B, NAGA, ASPM, PHF7, OVGP1, UBLCP1, SLC25A42, CCDC177, VAV1, ITGA2B, XBP1, BAX, NECTIN2, F2R, SDF2L1, ZNF783, TMEM14B, NAA30, SP6, PSG5, VDR, SELENBP1, YPEL5, OAZ2, SMIM19, ESAM, GTF3A, CHRND, APOBEC3C, PPIF, AOX1, SP3, LCAT, SRPRA, STARD9, LYAR, CALM3, AFG2A, COMMD5, TMEM254, CCN3, HDAC3, TMED5, DCLRE1B, TENT4B, CFH, GRB10, ABCA8, CADM4, PPP1CB, IQCB1, CD164, MGAT5, KPNA4, SLC25A36, ACTR10, PLEC, ARHGAP32, OTULINL, HRK, UNC5B, OLFML2A, MAP3K12, SPRED3, MYOF, OLFML1, CRB1, HOXB3, IGF2BP3, ATF2, PTER, TOX2, SLC3A2, RASL10B, LY6G5B, GFPT2, MFAP3L, CGN, ALDH4A1, OTOGL, BCL2, B3GNT3, IL6ST, CDC42EP3, JAK2, SCARA3, FST, TMOD2, TMOD1, FOXN4, WARS1, TGM2, AP1AR, HSPA1A, CREB5, OLA1, TSC22D1, AARS1, HCCS, SLC22A15, LRRC49, PCGF1, RSPH3, PRTFDC1, PCSK4, SYTL2, WNT6, RUNX2, VWA7, OPLAH, OBI1, C2, CACNA1G, CCND3, NLRC5, LZTS3, PGM2L1, FAM234B, S100P, PAQR5, TESMIN, PDE2A, SLC17A5, ITGA2, CSNK1E, AOC2, PJA2, TAF1A, HEATR6, TNFRSF10D, APOL1, IL18, FASN, IFIT3, FGF21, TNS2, MGAT4A, ENTREP3, TXNIP, SPTLC3, SUMF1, ANK3, KRT86, ALKBH6, ETAA1, SLC2A3, LRP2BP, PRKCD, ZC3HAV1L, NYNRIN, ERN1, RNF227, HYAL3, EGLN2, RFXAP, UPF3B, PLK2, WWC2, S100A14, IFI44, FAM219A, ALCAM, LRRC20, SMARCAD1, DRAM1, DLX2, MAP3K5, SFN, PER2, POLH, TBX6, MAP4K5, DUSP6, ADGRG3, SUSD6, MANEA, FNDC3A, GABRE, PLOD3, ME3, INPP5D, RNF41, EIF4B, TAF1C, TMEM45A, HEATR5A, HBEGF, IQCN, PODNL1, PIK3CA, MIER2, TRAFD1, GPSM2, ADAMTS4, LAMB2, SPIN3, MPP1, OTUB2, SMIM26, FAM107B, DYNLT2B, SUCNR1, NUDT17, LPL, GBP3, TYRO3, HSF4, SLC4A8, SNCG, FHL1, ST6GAL1, HHIPL2, GNB2, CELSR2, LPCAT3, GOT2, VAV3, MTHFD2L, CFI, ZSWIM5, RAB11FIP4, COL16A1, TP53I11, IGSF3, MCF2L, SDC1, DUSP1, BCAM, SLC22A23, CSPG5, LRRC58, CHD9NB, UQCRFS1, C19orf12, USP15, LXN, SNAI2, PDGFRL, LGALSL, GNAL, APH1B, MISP3, KCTD12, RABEP1, MEAF6, CREG2, RAP2C, HYAL1, DENND2D, SNCA, NUDT19, TRAPPC3L, RGS5, TRIM6, MELTF, SVIP, PRKCB, SH3TC2, LIMS2, EFEMP2, RAET1E, TP53I13, IMPDH2, ADPRHL1, SORBS1, SLC38A2, EPDR1, EDIL3, ABL2, BMP2, MROH1, SLC31A1, GIPC1, GNAI1, MST1, PDZK1IP1, CRTC3, MYORG, GGACT, ANKRD9, BHLHE40, FOXP2, MTG1, NFIX, GATA3, ADAM21, FAM32A, PKDCC, ZDHHC8, SLC35G2, L3MBTL1, DLX3, XPOT, ARPC5, APMAP, TADA2B, RAB31, DES, PLAC8, MAFF, LAPTM4A, ARL14EP, AK4, TMEM9B, C12orf76, SLC7A2, ERG, MAP6D1, APOL3, TMEM184C, FABP3, APOL6, FKBP14, ADGRE2, CDKN1C, GCNT2, KCNJ2, COL3A1, CALCOCO1, KATNAL1, ABR, CD55, BTG2, CLIC3, COL4A6, AASDHPPT, LOC102724428, CNGB1, PRXL2B, FHL2, HOOK1, TSPAN15, SAMD12, RASGRP3, BEST1, SSUH2, MIS12, ARFIP1, FMO4, B3GNT2, ADCY6, FAM174A, ZCCHC24, LMO4, SYT17, SYPL2, FXYD3, ADIPOR1, CCNE2, FSD1L, CAPN7, LRRC15, NDUFA12, CLDN12, DUSP3, NRP2, CACNA1D, TMEM205, TOMM5, CARD14, CFAP68, SLC29A4, CNRIP1, DPYD, RAB42, CTIF, GLB1L2, UBE2E2, RHOBTB1, HEPHL1, FN3K, MYO6, UBE3C, MAK16, PXDN, CFB, STEAP4, RAD52, TLE2, BEND6, NT5DC2, CES3, DNAH2, HSPA2, TAC3, ENPEP, MINPP1, SDR16C5, DNAJC10, WNT9A, WDR35, ALDOC, FBLN5, NINJ1, ZNF385A, SLC35F6, BOD1, PPP3CA, CSPG4, PTGES3L, ARHGAP19, IMPACT, GPATCH11, RBKS, GLIS2, KLRG1, CRLF3, NMNAT1, MARF1, BBX, MBOAT1, PARP10, TLE6, ANKFN1, ATAD1, FRMD6, ASAP2, DIO2, GPR153, MSRB2, ELOVL5, MMUT, STS, DGCR6L, HHAT, LOX, CCDC150, VTA1, ADAMTS10, INPP5B, TSPAN1, ARID5B, LDHD, DNAH5, LYN, IGF2BP2, TUBA1A, PPP2R1B, ABCD3, SETBP1, IFRD1, GALNTL6, SLC43A2, PLOD2, SAT1, LONRF2, LETM2, CFAP97, DCN, CALD1, PDIA6, CLOCK, PLEKHG5, BID, IL15RA, GPM6B, TOB1, PSKH1, PID1, MYT1L, ORAI3, CDH12, LDLR, ACTR3C, CTH, VKORC1, SLC26A2, ANXA10, CAMK2N1, CLDN15, SERPINB5, CPS1, HSPA12A, PEX11A, H2BC5, RPS6KA1, NR2F1, PGM3, CPA4, CHCHD7, HSPB8, DTWD1, ACER2, NFIL3, SCG2, NOMO1, ALPK2, ERRFI1, GGCT, DCAF6, AGPAT3, BRCA2, PTPRQ, MANSC1, IL13RA1, CALCB, NLGN3, HIVEP3, ZNF185, GJA5, GLP2R, DMD, EIF4A2, PSD4, MPC2, EGR1, MATN2, GPRIN1, KCTD8, ARID3A, MDGA2, THEM6, IRF9, SNX30, ARHGAP24, GPR176, BST2, BZW1, TSPAN33, RTKN2, MRPL38, ZBTB21, DCLRE1C, UBE3D, LGSN, RIMS4, IFIH1, AKNA, DBI, FHDC1, MNAT1, TAX1BP3, LIMK1, DNAJC12, MAFA, PCYOX1L, DAB2, GFOD1, PHLDB2, ECH1, EGFL7, NLRX1, THBS1, BORCS7, VLDLR, TINAGL1, PDCD6, IFT70B, LSS, TENT5B, LMNTD2, PDHX, ALG9, NUDT15, ADCY10, BFSP1, AGR2, FAR1, SERPINB8, ADAMTS13, CPED1, RNASEL, ISOC1, IGFBP3, MOSPD1, GPR161, BRMS1L, ADCY7, SYT1, YWHAZ, CLK2, MFSD2A, TSC22D3, PSG1, SEC23B, FAM50B, TNNC1, FBLN2, LIPA, FGFR3, SYT7, CRLF1, TMEM64, CAPN1, PLSCR4, KIFC2, STRADB, SLFN5, PXK, PPP1R15B, RTN4RL1, HEG1, GYG1, ATG16L2, TIGAR, EPGN, ALPP, NPM1, DNAH17, PIKFYVE, CDH10, SMARCD3, CACFD1, CMTR2, S100A9, RPS27L, TRMT11, VIT, BRICD5, ENC1, GPBP1, HYAL2, UQCC6, CALU, GALNT1, COL4A4, CORO6, BAG4, GNPTAB, NAV2, ZNF614, IL1R1, DAPK1, COL4A3, L3MBTL3, ADARB1, KLLN, AKR1B1, RGS12, AQP3, USP2, ARRDC3, PHETA1, LRRC8D, DHRS3, ENDOD1, SERPINE1, PLXNA1, PRRG1, SPMIP1, GFPT1, KIF20A, GPNMB, GRAMD2A, CLIC4, CASP7, NRGN, JUN, FAM3C, CARS1, YEATS4, PAPLN, SLC12A7, TNFSF4, TFB2M, PIDD1, MAPK14, CITED4, ZNF773, CLTCL1, SLC1A4, LARP6, ITPRIP, FJX1, ADM, BDNF, CEBPB, DDIT4, CNPY2, FERMT2, ZNF559, AJUBA, RAB3A, AIF1L, POU3F2, CCDC9B, SLC29A3, SVOPL, FGD3, P2RX5, NQO1, FAM120C, SLC4A11, VPS9D1, NFE2L2, CBX6, C5AR2, MINDY2, ZNF692, VSIR, LPGAT1, PDE10A, TNS3, MTFR1, SLC7A1, TESK2, SMPD1, CSRP1, OR2B6, CASP1, CRIM1, ANKRD34A, BAMBI, MAT2A, RHOU, REEP1, CHSY1, HOXA5, LRRC8A, TTYH3, SEC14L1, MARS1, TRAF1, IARS1, ETV5, ARHGAP18, CCNP, CHN1, FAM222B, ZGLP1, EDN2, CNFN, MAT2B, SLC7A5, CXCL2, TOGARAM2, ATL2, YY2, CRISPLD2, ACSL5, BMAL1, POLR1E, ANXA9, INSYN1, TUBB2A, KDM4A, FAXC, NR6A1, ZNF140, SYNC, MAFG, LHX6, TOP2A, IL6, F8, NOL12, LRRC59, TAP2, LRATD2, KCNJ12, EXOSC8, ID2, XPR1, ID1, MYCBP, BTN3A1, TLCD2, PCDH12, NIP7, EEF1E1, RBM47, UQCRC2, RCCD1, ACOT7, CYTH3, EME2, PLP2, IFI16, CRYL1, TRMT10B, COL7A1, TATDN1, NACA2, SMIM15, TJP3, NFE2, RAB17, ADGRG1, ANTXR1, H1-0, FAM234A, DHRSX, IQCK, FGFR2, C9orf152, PABPC3, MTMR11, PSPH, STK17A, MORC4, GDAP1, CCNJL, SRI, JDP2, ADAMTS15, VIPR2, WDR41, SLC45A4, ZC3H12C, RDH10, ADAMTSL1, CRYBG1, MEX3A, CADM1, VWCE, HOXD10, FIBCD1, FBN1, ACOX2, MBNL3, RTRAF, TMEM8B, COL11A2, CYP27B1, FUT1, TNFAIP2, PEAK1, CAMK2N2, PTGS1, DCP1A, MAGIX, BDKRB2, EIF4EBP2, CD24, CDC50A, NXPE3, YPEL2, SBF1, FARP2, N4BP2, CHRAC1, SPINK4, ANK1, PGAP1, LYRM9, DISP2, REEP6, CBX2, FXYD5, BMP4, LMTK3, ACTA2, IER3IP1, CDH24, SARS1, RND3, OGDHL, DNAJC6, RUVBL2, OAS2, ZFTA, SYNE3, SRPX2, ALDH1A3, MYEOV, METTL25, LLGL2, APBB1IP, INSL4, SLC38A1, R3HDM2, FBXL12, KAT2B, RIOX2, PPM1N, AEBP2, VGLL3, GDF15, PRG4, LAP3, MVD, AFF1, HOMER3, DDIT3, CD101, AKR1B10, SLC7A8, SGCE, UBE2F, HS6ST1, DEGS1, GPCPD1, SLC66A3, MBTPS2, ASNS, ARHGAP33, TLR3, TRIB3, NIBAN1, WDR7, C1QL1, GPR155, CHID1, HYAL4, CPNE1, CEBPG, CHST15, MAMDC2, NEDD4, GTF2H1, KCNMB4, ICE2, TGFB1, RPL22L1, EIF4A1, NEK4, SUCO, GCA, PYROXD1, ELL2, ZW10, COL5A1, TDRKH, HLF, SLC6A8, MYH10, PMAIP1, CCL2, C4BPB, ZNF320, RCBTB2, RNF103, GRN, GXYLT2, ZNF106, FAP, NRG2, GLIS3, TSN, TST, AOC3, PTGER4, KLHDC7B, A4GALT, PHLDA3, PRRG2, STN1, GUK1, MAD2L1, ARFGEF3, PLPPR2, HSP90AA1, H3C8, SLC35D2, B4GAT1, PROM2, CHKB, COL25A1, KATNAL2, HSPB3, MFGE8, SYT16, TGFBR1, TERF1, FAM229A, LMO7, TMEM216, HACD2, BMAL2, SSH2, AP3M1, CCS, PTPRU, TIMP1, ARL6IP6, SLC39A14, GLCE, MRPS35, PDE8B, HDAC5, PSD3, CTSF, PREX1, RSL24D1, LRRN2, MDM2, MFNG, PLAC1, TMEM102, KRT16, ABTB1, H4C8, CDKN2B, C1orf198, METTL2A, NEK10, SACK1A, NDUFV2, SIPA1L2, VEGFA, ATP7A, HMOX1, AHNAK, NPAS2, SLC35A3, SPINK5, ELOB, PRR5L, SERP1, UNC5CL, ZBTB12, RNMT, GPER1, OAS1, PLEKHG4B, LGALS1, AP1S2, NAPB, RRM2, ZNF770, CRELD1, LRRC3, LARP4, BNIP3, PCLAF, CHRD, SLC51B, CARHSP1, CDK10, SLC16A4, ELF3, TEX14, FAM219B, C3, KHDC4, EIF1, FBXO44, AHRR, BBS2, TCIM, NATD1, MYO1A, PIF1, PHGDH, JMY, CCNE1, ZNF862, PNPLA6, CD9, SYNJ1, MEIS3, GPR160, GALT, AQR, IZUMO4, FZD10, NRBP2, BRINP3, ZNF738, OSTC, CDNF, VPS26C, POU2F3, SMTN, SHTN1, PRKCH, CREB1, MCRIP1, SNX10, MTR, PFKFB4, PDK2, DGCR6, HKDC1, EVA1A, KPNA7, RND1, CTSK, GET4, DYNLT2, GPR157, BACE1, BCAR1, SNX12, CHORDC1, TOM1L2, BICDL1, SECISBP2L, SLC25A29, ZCWPW1, CDKN1A, A2M, TFPI, LCA5, DHFR2, NME2, SMIM14, TOP3B, EFCAB14, DGCR2, TM4SF1, RTN2, SLC35A1, ASIC3, ATP2B4, TINCR, TMCC2, PPP1R37, ZNF239, HS2ST1, SCN4A, SOWAHC, RYBP, MRPS24, RNF207, ABCC3, RPS11, NLRP14, PEX7, H1-2, PIR, FRAT1, RECK, ZCCHC8, IFI44L, MATN3, CD83, DDX60, UBE2W, HYCC1, CEMIP2, C17orf58, DUSP9, GADD45B, TMEM231, CYBRD1, KLF4, SDAD1, TDG, SLC23A2, RPIA, QPRT, PHF10, HOXA11, GAMT, SETD7, COL4A5, PPP1R3C, UNC13A, SYNGR2, FGFBP1, AKR1B15, USP8, SPATA20, LGALS8, ACSBG1, GAA, GPRC5C, CRAT, TSHZ2, CCDC68, SMIM10, IFIT1, GPAT3, MAP1LC3C, PIP5K1C, ISCA1, WFDC1, CCL28, FRA10AC1, AP2A1, TXNDC16, ZFYVE1, NES, CLCN3, ALG5, BCAR3, SECISBP2, GLI1, CASD1, LMAN1, ITFG2, RASSF5, FOXO4, CREM, NR1D2, AMDHD2, GSN, GSDMB, SCARA5, INKA2, POLE3, LY6E, FBXO2, CGA, TGFA, KRTCAP2, PDK4, YPEL3, DUSP10, CYP24A1, PAPPA, DOCK8, GGNBP2, PRR19, BMI1, HLX, FAM171A2, GAS6, CXCL10, PECAM1, GLRX, YES1, TAB3, SNX6, HCN3, ABCB6, FBXO43, EPB41L1, ZNF33B, MTAP, LRP5, CWF19L1, FAM177A1, SKA1, SLC10A5, ERAP2, FEM1B, TFF1, ITGA1, PBLD, SRRM2, PRDM1, MXI1, HPCAL1, TUBE1, RAC3, GCNT3, NECAB3, MIGA1, LTBP1, ROCK1, BMP6, CCNB1IP1, ADGRB2, ZNF155, GAS2L3, SLC43A1, SLC22A1, TIMP3, VAMP1, TBC1D5, HAS2, SPAG4, SCAND1, RHEBL1, FBXO27, PLEKHH1, CCDC59, ROR1, EIF2S2, MEGF8, GPR87, ACLY, SH3RF3, CEBPA, METTL27, ZMAT3, CCL5, KMO, METTL1, TSPYL2, RGS2, PIP4K2A, SLC7A11, C1R, SLC27A1, GVQW3, PIMREG, XYLT1, ABCA3, DNAAF3, DMPK, ACSL4, BMF, DOCK11, SEPTIN5, MTUS2, SSBP2, RBMS1, CCDC112, ALDH1L2, H2AC6, PDGFRB, BRSK2, LMO1, ALDH3A1, PRADC1, S100A8, LCN12, ERO1A, PCTP, DDO, ZNF831, MAPK8IP3, NUPR1, CASP9, FLRT1, PLEKHA7, PCNX2, PPP1R15A, TGFBR2, CBFA2T3, PHYKPL, STK31, PRRT1, CRKL, ELAPOR1, DBNDD1, XYLT2, SRP19, IER3, ZNF467, PGGHG, RPL35A, HMCN1, MADD, ACTL8, ADARB2, TNPO3, PDCD2L, THEM4, ATOH8, MMP15, XK, COQ10B, NCF2, TP53INP1, DICER1, RIGI, NHERF2, DECR2, IVNS1ABP, EGF, TMEM178B, STK17B, DENND6B, GPRC5A, MARCHF2, CHAC2, RIMKLB, GRAMD2B, TNFRSF11A, GOLT1B, PLPP5, NBR1, LRP1B, SEC23A, CD46, AZI2, KLHL35, SVIL, SPRY4, HCN4, KRT80, WDR37, ZNF488, TSEN2, CTNNBIP1, MUC13, HCN2, KMT5C, FGF2, CD44, FOLR1, RABEPK, PRELID3A, NIPAL1, CIAO2A, EBAG9, RHBDF1, PEG10, PLAU, BLVRB, SOX4, PKD1L2, DPPA2, AP4S1, HOXA13, DUSP5, GRK6, RNF43, H3-3A, KCNIP3, MPP2, APAF1, SEMA4F, OTX1, AKR1C1, PCDH1, RIPK2, THNSL1, BORCS6, ACADSB, VWA5A, TUSC3, MARCHF10, GET1, NR4A2, PHF13, CCDC7, SEC24D, PDE9A, KRT17, ZDHHC11, HSPA1B, TMT1A, RRAS2, PITPNC1, ERAP1, TMEM267, MSMO1, ELAVL2, C5AR1, CHST12, ACVRL1, CPEB2, CASTOR2, AGRN, TRAPPC6A, IL7R, IRS2, SLC6A9, EFEMP1, TVP23B, UEVLD, RAB6A, CDV3, BBIP1, IPMK, C1QTNF6, PTGR2, GIGYF1, TWF2, SLITRK5, RBFOX2, NBPF1, CCDC159, ZBTB6, ACKR3, TEX19, RXFP1, FABP4, MTM1, SMPDL3B, MFAP5, TFEC, YARS1, ECM2, FBXO48, RBMS3, ANKRD37, SAMD9, SHFL, KDM1B, NRP1, ZNF512B, NAV3, GARS1, COL12A1, TRAK2, SLC39A12, PBXIP1, DNAJA1, PPEF1, FDXR, TRIM52, PCNP, RIOK3, IL1RAP, UBE2V2, H2BC11, CCPG1, TROAP, NNMT, SH3YL1, HTR1D, SCAMP5, MEOX1, ABCC5, DHRS2, SMIM13, ACOT1, APLF, MAP1A, ABCA1, LENG8, SPHK1, MAN2A1, FTH1, FBXO32, TCF7, PTCHD4, FAT4, NOL10, ADORA1, NTN4, SRGN, SARAF, CDH1, PRNP, WDR62, CCDC80, CEP135, CCDC92, P3H1, PCK2, C3orf38, CCN1, AAMDC, CDCA7L, ERMP1, ACSL3, ZZZ3, IL11RA, PCOLCE, METTL2B, DPY19L3, RNF19A
